Paper: PMC3491034
Source: Rummagene, which extracts columns of genes from supplementary tables. Genes are given as human symbols even where the study used another organism, and not in the table's order.

Column: pone.0048555.s022.xlsx-Sheet1-Symbol
Caption: to be down-regulated and 667 were up-regulated. These are listed in Tables S1 and **S2**  (XLSX)  Click here for additional data file
Genes (950): TMEFF1, GCLM, CITED1, PDE2A, SGSM3, CYP51A1, LIMK1, DYNC1I2, NUDC, CD46, ARHGAP29, PHACTR1, PDE4DIP, MAGEH1, CACNG5, CHRNB2, ADGRG2, SYN3, FDFT1, PKM, GRIP1, SNAP91, MAGI3, TRPM7, FGF14, PRKN, CACNB1, FGF12, CHCHD4, SYT9, ID1, SLC25A1, ASPH, NDUFS4, ERMN, TRPC3, P2RX5, HCRTR2, TGFA, GGH, LEP, SNX10, KCNMB2, HTR1F, NPY, GLRX3, ATP2C1, JPH4, AKAP12, SPARCL1, CASC3, MVD, TRIM32, KCNMA1, INSIG1, SNAI1, NDN, BEX2, METRN, SEMA6B, PGLYRP1, UTP3, CRLS1, CEP70, FEZ1, AHI1, GRIK5, STMN4, ALDOA, CDC37L1, BOD1, POMGNT1, PAFAH1B2, MORF4L2, MC4R, TEKT1, SCN1A, DBI, IFT54, USP14, TADA1, DIPK1B, THRB, SYPL1, CBR1, SACM1L, ITSN1, EGR4, STARD10, DDX1, KCNAB2, FABP3, DRG1, SNRK, PSMD12, PLPPR1, PPP3CB, SPTB, TMEM41B, MTX2, SQLE, COL23A1, IREB2, CACNG7, ITGA7, GDF15, RNF146, MLST8, GULP1, MAS1, SLC30A3, CLCN1, ADD2, IRS1, TSLIG3A, BTRC, CHGB, CHRNA7, GLRX2, KCND3, CA11, STRN, RAB11FIP3, PCDH8, RNF32, EIF4E, DNM1, DLG4, PCYT1B, PLA2G6, ATN1, RNASE4, PJA2, SGTB, SHH, MAST1, NES, CDKL3, UCHL5, PTBP2, NUP35, NAP1L3, NPC1, TAOK1, CNTN6, TOMM70, MAL2, RGS7, CCK, EFNA5, TMLHE, TTC1, PDE11A, ECHDC1, DCTN1, CNTN4, SLC25A19, MAPK6, NAP1L5, RAB11A, RTN4, NOA1, ARMCX3, GRIA2, KCNA4, VAMP2, YES1, SLIT1, MPDZ, ALDH1A1, STX1A, HOMER2, KRAS, CALB2, CEP170, FGFR3, UNC5A, GPR85, DCBLD2, GPR149, UPF3A, OPRM1, KCNC1, ZFP37, GRM8, SYNE1, NDUFAF4, GRM7, PPP2R2C, STMN3, GBA2, MORN1, UIMC1, ZDHHC2, DAB2IP, EPHA7, MAGI2, SLC4A2, SCRN1, RNF112, ADARB1, LIN7C, NALCN, MATR3, PPP2R3C, CDKL2, PAFAH1B1, HMGCR, CLIP2, YARS2, NDUFV2, MAPK12, NR2F1, LRRC2, FOSL1, NUFIP1, MGAT3, DPP10, DRD5, CLIP4, GRIK1, CLDN14, KCNH1, GJD2, KCNIP4, GABRG2, RPAP3, PAK3, OMG, CD99L2, MFAP3L, BRS3, PARD6A, ENPP5, PDP1, GKAP1, ZNF354C, TLE5, KIF3C, CNKSR2, CUL5, PLEKHF1, ENOPH1, TFB1M, KIFC2, RALYL, HPCA, STK39, PKIA, ZFAND4, NPY1R, SYT3, PCDHB4, GJB1, LIN7B, NAP1L4, PHGDH, PDE8A, PIR, DAO, GALK1, SAFB, CEP83, COQ10B, CACNA1B, DLG3, DLGAP2, SYT4, ENTPD5, PPM1A, NDUFC2, UGT8, MARK1, SYT6, NMU, AR, FAM110B, DCX, CAND1, CRY2, TOX2, CLIC5, CARTPT, PLCB4, COX6A2, BOK, TAC3, PFN2, GRIN2D, RTN3, CAMKV, RNF141, SPTAN1, COPS2, SMC3, IFT81, TRHR, RASD2, PXMP4, PACSIN3, GGT7, ADCY5, ABCD3, POLE3, CAMKK1, NEFM, ABCA7, PPP1R7, SNX16, KLK1, SPRY2, SLC5A6, CGA, CYP4X1, BMPR1A, PPP1R1A, PTPRN, PPP1R14C, SSBP4, FKBP9, ST8SIA6, GRIA3, PROM1, SDC3, DGKG, PLLP, SLC6A15, THNSL1, ZMYND11, ETFB, PTN, SEC11C, RAB3A, KLHL12, AIFM3, SMARCD3, ARL2, AACS, AKAP8L, APOM, GLS2, MOB4, RIOK2, PCSK2, ST18, SPTBN2, CASQ2, MDGA2, ABCG2, NPPC, SCRG1, FANCM, SSTR2, NHERF2, ATP2B2, ARHGEF7, SCN9A, SLC40A1, IPPK, SLCO1C1, SLC9A2, TMEM178A, CORO2A, INPP1, CDADC1, LRRN3, TRAPPC2, UNC5C, TRPC4, GNG8, ID4, GPR37L1, NXPH4, HNRNPR, SLC4A3, FKBP1A, EPB41L3, MRPS15, ARL1, PC, MAPRE3, SCAMP5, IL11, SPDYA, GNAI1, TMEM33, NOS1AP, RUFY3, ST8SIA5, ARHGAP20, HTR1A, GCM1, DHX30, SLC27A1, RIDA, GAMT, PRSS12, CNTNAP1, RPP25, GRB14, DNM1L, KLHL7, ABCA2, KCNAB3, MME, PDE4A, GAL, ATP5PF, PRLR, HCN4, EEF1A2, GRM5, S1PR5, ABI2, DYNLT3, WEE1, KALRN, TRIM44, MBP, THTPA, PSMD4, SLC18A3, BIN1, NCDN, CASK, EPHA3, CACNB2, BZW1, CLPX, LSS, SH3GL3, CDH7, NUP54, GABRG1, ZBTB10, LMO7, SCOC, COQ3, ABCB7, CDH20, HNMT, SLC4A8, PPP1R14B, MIMS1, CBX6, ADCY8, NOC4L, UBE2G1, WIF1, PLAG1, NFYB, GPM6A, FBXO8, CRYZL1, SOX5, HCN2, PSMC5, UBLCP1, ZNF148, CDH6, SYT5, SLC4A10, R3HDM1, DNER, SYN2, GABARAPL2, SPTBN1, YTHDC1, DNM3, CACYBP, FADS1, ERBB4, GALNT14, GNAQ, LYPLA2, P2RX6, SYCE1, KCNK10, LHX9, SLC5A7, VPS4A, ERC2, HMGCS1, MYRIP, CNTN2, CDC50A, BRINP3, PTPN5, PCP4, HEPH, CYSLTR2, TPPP3, TDRKH, KCNC3, FBXO30, CACNA2D2, GABRA5, ELAVL3, PPARA, SYN1, NSDHL, SC5D, EIF4H, DPY30, PAK1, KCNH7, KCNH2, CGREF1, RAB30, ST7L, CACNA2D1, TMEM69, CFAP97, ADRA1D, UNC13B, TPGS2, UNCX, IFT122, IGFBP5, PNCK, HGSNAT, PCSK1, DGKI, TRMT10C, CACNA1H, HMGN3, CLCN2, GRIK2, BECN1, BTD, OR10Q1, SYT10, SMOC1, TRPC1, CCDC82, IL1RAPL1, ESRRG, LEO1, RABEP1, BRINP2, HSPA13, GNAZ, TSPAN2, LIAS, ACSM3, DUSP26, PITX1, DHX40, ALAD, ZNF260, UQCRFS1, HIBCH, PDRG1, GPAA1, ST8SIA1, INPP4B, TARS3, MYO1B, KPNA5, DBN1, PRPF19, GK, TRPV6, TIMM21, ABCA5, FPGT, SYT2, SNX7, DYNLRB1, TUSC3, MSMO1, PIGQ, RAB2A, PPBP, NT5C3B, PRPSAP2, RAMAC, FARSB, PHYHIP, PPP2R2D, SCFD1, GAD2, HTR5A, ABCC8, GPRASP3, DYNC2LI1, GRIN1, APC, CLTB, PSD, RALBP1, WDR31, PPM1E, ZNF423, FERMT2, TDRD3, KHDRBS3, RELL2, LGR4, RALA, ZCCHC12, RASA1, ACBD4, TMEM35A, ARHGEF9, ZFAND6, RAB28, AQP11, PPM1B, NEFH, GMCL1, SEPTIN3, MID1IP1, EML2, FAT3, TCP1, P2RY1, DYNC1I1, ATP6V1G2, SYNPR, STX2, TAC1, KITLG, PPP1R3C, ABCD2, PPP3R1, PCSK1N, BCAR1, GAP43, SYT7, UNC13C, CXXC4, CDKN1C, PIK3R3, GPR37, DYNLL2, MYCN, CASKIN1, KCNC2, TENM2, ICA1, IFT80, DPYSL5, CLSTN3, PTPRR, SRCIN1, ARL3, TERF1, TMEM184C, ADGRL1, B4GALNT1, HR, GREM1, TPBG, ARMCX1, FNBP1, IGSF1, SHANK1, MOBP, SHANK2, WASF1, GLRB, CCR3, SYNGAP1, CSAD, STOX2, ZBTB25, NEFL, LPAR1, GPRASP1, VLDLR, MAG, ZNF227, ADRA1A, CHGA, MYT1L, ARHGEF25, APBA2, DFFB, APLN, PRPS1, GALNT13, PMVK, RDX, PRKAR2A, PFDN6, SLC25A37, GRK4, NDUFS1, HDGFL3, CACNA1G, DNAJA2, TNK2, KCNAB1, PACSIN1, ZRANB2, HCN1, KIF13B, CIT, SCN2B, PRSS35, DGCR2, PITPNB, GGPS1, PCMT1, NENF, NDFIP1, SLC13A3, PPP2R2A, GRIP2, SNCA, FBXO9, GTF2F1, MKKS, SEMA3A, CAMK1G, KCNT1, PPP2R2B, EVI2A, PDE7B, EML5, ARPP21, UBE2V2, PPDPF, CUEDC1, RAB15, PDE1C, MACROD1, DNAJC21, ARMCX2, GRIN2C, STX1B, SYT12, PDE1A, VAPB, SSX2IP, LAMA3, RIN1, SYNM, CXXC5, GRM1, LRPPRC, AKAP5, CACNA1D, PLPPR3, GLT8D1, RGS5, CPT1B, RBM34, GRIA4, EPN2, RNF103, IFT38, GOLGB1, KCNH8, ROCK2, MAFG, GTPBP3, NRXN2, PIAS2, NSUN7, ABCB10, AGRN, KCNK1, CA8, IDI1, FADS2, SLC25A14, SLC12A2, CHADL, ECE2, MDM4, ZNF365, SLCO4C1, FNTA, IDH1, CPLX1, SS18L1, USP33, GABRA4, DAPK3, CPLX2, PHOSPHO2, RAB21, TXNL1, CSNK1G2, KRT26, SYT13, GNL1, RND1, MFGE8, AIFM1, PDE10A, TACR3, OGA, PDK2, KHDRBS2, FGF13, CACNA1C, VKORC1L1, PCDHB16, SLC29A2, SNAP25, SCN2A, PCLO, ZNF35, CLCC1, PDE1B, RALGAPA1, DDC, CALY, THEM4, HNRNPH1, MECP2, NGB, AKAP7, STRBP, SCG2, CSNK2A1, FUNDC1, FBXO11, TMEM106B, SOD1, PLPPR4, FKBPL, CHRNA3, GRIN2A, KCNJ10, GPSM1, POLA2, PPARGC1A, SELENOW, CDS1, RAB26, FAAH, DDX25, KCNJ3, PPP1R1B, MORN4, SOX10, NIFK, SLC12A5, DNAJB9, RIT2, SGTA, TRPC5, MYO16, MYO5B, GPR83, NEXN, SPAG1, DHCR7, DSTYK, PRKCE, EXOC8, ARFIP1, SCP2, KCNQ3, GTF2IRD1, PRKCG, TYRO3, ICA1L, PDZD2, MAPK8IP1, RHOB, MGLL, CHRM3, UQCRHL, LRRC7, GLUD1, CHM, SLC45A1, DCK, TFB2M, TOB1, RGS4, CTTN, SLC10A4, BABAM1, DLD, TRIM3, DDIT3, HSD17B8, FGF11, GPD2, ACSL3, SSTR4, ACBD6, PFKM, PEX5L, RELN, GUCY1A1, ESRRA, TACC2, HSF2, GNB5, CALB1, ITFG1, LMBRD1, COQ7, SLC27A2, CDS2, BCAN, GPER1, CD55, RGS9, HDHD2, DIO2, GRIK3, SHROOM2, ACVR1C, ELAVL2, ASB4, SENP8, SIKE1, SLC8A2, RXRG, QRFPR, SLC8A3, EPDR1, POLR2F, CRPPA, PPP5C, DLG1, VSNL1, NLGN1, SST, KPNA1, BTBD10, PTPRS, GABBR1, NECAB1, ANGPT1, BBS7, PXMP2, CHCHD10, RASGRF2, KHSRP, DMAC2L, TBKBP1, TMEM158, OPA1, KCNN2, LDLR, SLC7A3, USP2, TECR, PRKAG2, UBE2B, MYEF2

Column: pone.0048555.s021.xlsx-Sheet1-Symbol
Caption: 998 were found to be down-regulated and 667 were up-regulated. These are listed in **Tables S1**  (XLSX)  Click here for additional data file
Genes (626): PYCARD, STK17B, MX1, TAGLN2, PRKAB1, ATP7A, IL1B, AURKB, EHD4, CYBC1, SPG21, CAST, CD40LG, ELF1, TOR1AIP1, FBXO6, GNA12, ABCB4, ITPR2, TLR3, ECH1, CASP8, PIM1, PYGL, MTMR12, GCNT2, MTHFS, DDOST, MXRA8, LRRC41, FASTKD4, LASP1, CST3, DNASE1L3, PLOD1, ARHGDIB, PLD1, FLCN, CAP1, SGPL1, NLN, KDM3A, MYH9, LMAN1, PLAU, RPL18, TMOD3, CD2AP, CCT5, XPNPEP1, SERTAD1, UBD, PTGES, AK2, UBL5, SLC39A8, PABPC1, FXYD2, FKBP5, CTNNA1, ABCA3, HLA-DMA, REXO2, CAPZB, VRK1, BRCA2, CBLB, RASSF9, NEK6, MYD88, C1QA, CNDP2, EIF3D, TMEM100, IL2RG, CLIC1, ARF4, IL18BP, S100A4, ADGRE1, IL33R, IFITM2, GFPT1, LCN2, RAB35, POLD2, EEF2, P2RX4, PSMB9, ETS1, HLA-G, MVB12A, RPS6KB2, IFITM3, SEC31A, TSPAN4, IL1R1, SERPING1, ARHGAP17, MAPKAPK2, MAF, P2RY13, CSF2RB, CD5, NRP2, IL2RA, ICAM1, SDAD1, GJA1, ADORA3, ACSL5, CIB1, MEFV, CCNL2, CCL7, MFAP3, CTSD, MCCC1, RAP1B, ASS1, RHOJ, TAB2, BAK1, GNS, TMED3, SLC29A3, GGTA1, NFKBIE, ABCG1, IL6R, ATP6V0E1, CTSS, BST2, CD79B, BTK, UBL7, PSMA7, FCGR2A, MGAT4A, SHISA5, STK38, AXL, MERTK, PTGFRN, CLU, GABARAP, LYN, SEPTIN9, SCPEP1, STAT1, LGALS3, SLC16A6, PDK1, GLRX, C1QC, CD82, PTPN2, CORO1A, SKAP2, VCAM1, SLC4A7, STOM, DPP7, TUBB, ZFP36L1, PLIN2, APAF1, PSMB2, GUSB, IRF8, TALDO1, SLC36A1, SERP1, SLC16A7, CD74, RPAP2, ATOX1, MS4A14, SEPTIN1, GTF3C2, CTSE, FXYD5, RAB27A, ANXA3, CNR2, PSAP, CNN3, PSEN1, EIF4B, CMTM6, JPT1, TRPV2, TBC1D20, C1QB, AHR, ACP2, ALOX5AP, TXNIP, TRPM2, SOD2, CLCN7, CCND2, CHEK2, PLCE1, C1QBP, ALDH2, AKR1A1, NCSTN, RXRA, HSPB8, TBC1D14, STAM2, RELA, ZUP1, DAP, NSMAF, PRKCD, CASP6, STXBP2, ANXA1, CAPN3, SYK, APRT, MAEA, GATAD2A, PAK2, SMPDL3A, CD53, TMEM43, ARHGDIA, SECISBP2, LPP, CCNL1, ANXA4, SEC61A1, HEXA, NAAA, TGFBR2, ST3GAL4, DCAF11, ARRB2, GFAP, INSIG2, GCNT1, WHR1, FCGR2B, STX3, CASP3, TNFSF13, PARP4, MACROH2A1, ADAM15, GASK1B, GIT2, EIF3E, SEC11A, RAB8B, ANKRD13A, EXTL3, MGAT5, PSMA5, UGGT1, SFT2D1, LRP4, PLBD1, PLA2G4A, ASL, MYO9B, CASP2, SFXN2, RUVBL1, TGFBR1, PLD2, IRF9, DDX19A, CASP4, ALDH9A1, M6PR, GADD45B, STAT3, PTBP3, ZNF384, PACSIN2, PCGF1, IGF1, CDK12, SEMA4A, GART, GLO1, SULF1, ELOA, BTG1, GZMK, NIBAN1, PTPRC, GNAI3, RNF114, CAPN1, LAPTM5, RNASEH2B, KCNJ2, PDE3B, TAF6, HLA-DRB1, NT5E, IRF3, CYP27A1, FUCA1, SLFN12, VPS35L, FABP7, WIPF1, F10, MGP, TAP1, CD72, SLC15A4, NSA2, GIMAP4, OLR1, BCAT2, ARHGAP4, PDLIM5, IKBKB, EZR, SCIN, RAC2, SLC1A3, RASSF1, ARHGAP15, DAB2, PRKD3, C3AR1, ABCB1, DCTD, OSTF1, NUCB2, SGK1, KMO, PLP2, ANXA2, PSME1, FGR, CELF2, TRPC6, LPCAT3, TAPBP, DUSP6, DNASE2, PKN1, CP, HIF1A, REST, HLA-DRA, NXF1, CASP7, CLINT1, FN1, APOE, WDR1, ITGB5, PRR13, VCAN, RNF181, LPXN, IL4R, NAMPT, HLA-DQA1, TCIRG1, PTAFR, ARHGEF6, CCR5, UTP14A, FXYD1, PDK4, RGS19, AURKA, RCBTB2, SLC3A2, CFLAR, MAP3K1, HLA-C, HSBP1, DYNLT1, TAGLN, ESYT1, CX3CR1, IL1RN, UXT, STX7, TRA2B, PTTG1IP, MSN, CALR, TMBIM1, TIMP1, TOR1AIP2, STK10, CD4, HGF, GNAI2, FAABTP, SSR4, TNNT3, COMT, TIFA, GPD1, RAB13, PLA2G2D, CD200R1, IRGM, TMPO, NPL, GRN, PSMB4, HCK, ADCY4, TKT, CHI3L1, MYBBP1A, TP53INP1, GMFG, FAS, MGST1, CLEC10A, CCR1, RPLP0, CAPG, PTGS1, GPX3, GPX2, KLRK1, CXCR4, ACP3, MCOLN3, PTPN1, LIG1, EDEM2, UGT1A6, P2RY14, TRIM25, P4HB, OSMR, SLC7A8, GNE, ANXA11, STAP1, MAPKAPK3, CASP1, PRELP, PPP4R1, PSMB8, LCP1, PRKCH, IMPDH2, DMAC2, SRGN, TLR2, TLR4, POLR2G, POLD4, CD86, RACK1, ARF6, PA2G4, NUP88, CYBRD1, RAB31, PTGS2, ATP6V1F, SIRPA, LGMN, ILK, PTBP1, CD63, CSTB, NABP1, B2M, NQO1, FGGY, TRIM26, SNX20, PPP1CA, BRMS1, VAMP8, CNOT8, AKT2, ABCA1, CDC42SE1, SRD5A3, SDF4, PTPRO, CXCL16, PPP1R10, JTB, MYC, LYSMD3, CTSH, HMOX1, EGR2, ACOX3, HLA-DMB, TLE3, CFB, CBFB, DBNL, VRK3, NOP53, GM2A, SCARB1, RNH1, ADRB2, TRIP10, SRM, APOBEC1, DNAJB11, TGIF1, TYROBP, NNT, CD2, ITM2B, PFN1, RSAD2, VAV1, ARPC1B, NUP210, KARS1, CD14, GLMP, GIMAP7, HSPB1, CXCL2, RBP1, CXCL9, RBMS1, ITGB1, VGLL4, NFE2L2, TRAM1, LDHA, PNRC1, TMBIM6, SLC7A7, PHB2, PARP1, SP1, GMPR, CROT, SOAT1, ADPRM, IL21R, LRRFIP1, C3, CTSB, TNFRSF1A, SPINT1, TNFRSF1B, PLEKHO1, LY6E, BCL10, PFKFB4, LIPA, ACTR2, SERPINA3, PCYT1A, SULT1A1, OS9, CD38, VIM, MAN2B1, IFNGR1, RARRES1, CFH, GALNT7, P2RY12, ASCC1, TRB, GRB2, OTULIN, GPNMB, MARK2, GDA, TF, LGALS3BP, CXCR3, SUPT20H, SLA, DNM2, CD302, CCR6, ABCC3, CNPPD1, ADAR, TMEM176B, EHBP1L1, LAP3, IDH2, IFIT3, MFNG, PDGFC, NUBP1, PDLIM7, CASTOR1, MRPL23, SPARC, EPSTI1, AXIN1, PKIB, CCDC93, ECE1, MRPL9, PPIB, ITPR1, CYSLTR1, CIAO2A, IFI27, ARL11, FLII, DDT, UBA1, SNAP29, TOP2A, ACTB, PPP4C, EEF2K, WBP1L
